Paper: PMC11754618 (part 4 of 4)
Source: Rummagene, which extracts columns of genes from supplementary tables. Genes are given as human symbols even where the study used another organism, and not in the table's order.

Column: 41467_2025_56336_MOESM7_ESM.xlsx-Data_S4-Unnamed_2
Genes (2037): AAAS, AASDHPPT, ABCB10, ABCB6, ABCB7, ABCB8, ABCC1, ABCC2, ABCC3, ABCC4, ABCD3, ABCE1, ABCF1, ABCF2, ABCF3, ABCG2, ABHD12, ABHD17B, ABRAXAS2, ACACA, ACACB, ACAD10, ACAD11, ACAD9, ACADS, ACADSB, ACLY, ACO2, ACOT13, ACOT7, ACOT9, ACSL3, ACSL4, ACTB, ACTG2, ACTN4, ADAM10, ADAM17, ADAM9, ADAR, ADCY3, ADD1, ADD3, ADGRE5, ADNP, ADRM1, AFAP1, AFG2A, AFG3L2, AGAP3, AGFG1, AGK, AGPAT2, AGPAT3, AGPAT5, AGPS, AGRN, AGTRAP, AHCTF1, AHCY, AHCYL1, AHNAK, AHNAK2, AHSA1, AHSG, AIFM1, AIFM2, AIMP1, AIMP2, AIP, AKAP10, AKAP12, AKAP13, AKAP8L, AKR1C1, AKR1C3, AKT1, AKT2, AKT3, ALAS1, ALB, ALDH18A1, ALDH1A1, ALDH1B1, ALDH2, ALDH3A1, ALDH3B1, ALG1, ALG10, ALG2, ALG5, ALYREF, AMFR, AMMECR1, ANGEL2, ANKFY1, ANKHD1, ANKLE2, ANKRD27, ANKZF1, ANLN, ANO6, ANP32A, ANTXR1, ANXA1, ANXA2, ANXA4, ANXA5, AP1G1, AP1G2, AP1M1, AP1S1, AP2A1, AP2M1, AP2S1, AP3B1, AP3D1, AP3M1, AP3S1, AP4E1, APAF1, APH1A, APLP2, APMAP, APOL2, APP, APRT, AQR, ARAP1, ARAP3, ARCN1, ARF3, ARF4, ARF5, ARF6, ARFGAP2, ARFGEF1, ARFGEF2, ARG1, ARHGAP1, ARHGAP12, ARHGAP21, ARHGEF1, ARHGEF12, ARL1, ARL2, ARL6, ARL6IP5, ARL6IP6, ARL8B, ARMC6, ARPC2, ASCC3, ASNS, ASPH, ASXL1, ATAD3A, ATAD3B, ATG9A, ATIC, ATL1, ATL3, ATM, ATP12A, ATP13A1, ATP13A3, ATP1A1, ATP1A3, ATP1B1, ATP1B3, ATP2A2, ATP2B1, ATP2B4, ATP2C1, ATP5F1A, ATP5F1B, ATP5F1C, ATP5MF, ATP5MG, ATP5MJ, ATP5PB, ATP6V0A1, ATP7A, ATP9A, ATP9B, ATXN10, ATXN2, ATXN2L, ATXN3, ATXN7, ATXN7L1, ATXN7L3, AUP1, AURKB, AUTS2, AVL9, AXL, AZI2, B2M, BAG2, BAP1, BASP1, BCKDHA, BCL9L, BCLAF1, BICC1, BIRC2, BIRC6, BLVRA, BLVRB, BMPR2, BOLA2B, BPTF, BRAT1, BRIP1, BSG, BTAF1, BUB1, BZW1, BZW2, C17orf75, C1QBP, C1R, C1S, C2CD5, C6orf120, CACYBP, CAD, CALD1, CALM3, CALU, CAMK2G, CANX, CAPN1, CAPN2, CAPRIN1, CAPZA2, CAPZB, CARMIL1, CAV3, CAVIN1, CBR1, CCAR2, CCDC171, CCDC47, CCDC88A, CCM2, CCNB2, CCNK, CCNT1, CCNYL1, CCT2, CCT3, CCT4, CCT5, CCT6A, CCT7, CCT8, CD44, CD59, CDC123, CDC16, CDC20, CDC27, CDC42, CDC42BPA, CDC42BPB, CDC45, CDH2, CDIPT, CDK1, CDK17, CDK5, CDK5RAP1, CDK6, CDS2, CELSR1, CEMIP2, CENPF, CEP170, CERCAM, CERS2, CERS6, CES1, CFAP20, CFL1, CHCHD3, CHCHD6, CHD1L, CHD4, CHEK1, CHLSN, CHORDC1, CIAO2B, CIP2A, CISD1, CIT, CKAP4, CLCN7, CLDN2, CLINT1, CLK3, CLP1, CLPTM1, CLPTM1L, CLPX, CLTC, CMTM4, CMTR1, CNIH4, CNN3, CNNM3, CNOT7, CNP, CNTRL, COA3, COG5, COG6, COG7, COL5A1, COLGALT1, COPA, COPB1, COPB2, COPE, COPG1, COPG2, COPS2, COQ5, COQ8A, COQ8B, COX11, COX14, COX15, COX20, COX7A2, COX7A2L, COX7B, COXFA4, COXFA4L3, CPD, CPNE1, CPS1, CPSF1, CPSF2, CPSF4, CPSF7, CPT1A, CRIM1, CRTAP, CRYAB, CRYBG3, CSE1L, CSGALNACT1, CSNK1D, CSNK1G3, CSNK2A1, CSNK2A2, CTBP1, CTBP2, CTDNEP1, CTNNB1, CTNND1, CTPS1, CTSB, CTSD, CTSL, CTSZ, CTTN, CUL3, CUL4B, CUL5, CYB5R1, CYB5R3, CYBC1, CYC1, CYFIP1, CYLD, CYP24A1, CYP2S1, CYRIB, DAD1, DAGLB, DAP3, DARS1, DARS2, DBT, DCAF10, DCAF13, DCAF7, DCAF8, DCD, DCP1A, DCPH1, DCTN1, DDB1, DDOST, DDX1, DDX17, DDX18, DDX19A, DDX20, DDX21, DDX23, DDX24, DDX39A, DDX39B, DDX3X, DDX3Y, DDX42, DDX46, DDX47, DDX49, DDX5, DDX51, DDX52, DDX54, DDX56, DDX6, DDX60, DDX60L, DECR1, DEGS1, DENND10, DENND4C, DERL2, DGAT1, DHCR24, DHCR7, DHRS4, DHRS7, DHRS7B, DHRSX, DHX16, DHX29, DHX32, DHX36, DHX37, DHX9, DIAPH1, DIMT1, DIS3, DLD, DLG5, DMAP1, DMXL2, DNAAF5, DNAJA1, DNAJA2, DNAJA3, DNAJB1, DNAJB12, DNAJB6, DNAJC10, DNAJC11, DNAJC13, DNAJC25, DNM1, DNM1L, DOCK1, DOCK10, DOCK5, DPM1, DPM3, DPY19L1, DPYSL2, DRG1, DRG2, DSC1, DSG1, DSG2, DSP, DSTN, DTX3L, DYM, DYNC1H1, DYNC1I2, DYNC1LI2, DYNLL2, EBP, ECE1, ECH1, ECPAS, EDC4, EDEM2, EDEM3, EEF1A1, EEF1D, EEF1E1, EEF1G, EEF2, EEFSEC, EGFR, EHBP1L1, EHD1, EHD2, EHD4, EHHADH, EIF2AK2, EIF2B3, EIF2B4, EIF2B5, EIF2S1, EIF2S2, EIF2S3, EIF3A, EIF3B, EIF3C, EIF3D, EIF3E, EIF3F, EIF3G, EIF3I, EIF3K, EIF3L, EIF3M, EIF4A1, EIF4A2, EIF4A3, EIF4ENIF1, EIF4G1, EIF4G2, EIF5A, EIF5B, ELAVL1, ELMO2, ELMOD2, ELOB, ELOC, EMC1, EMC3, EMC7, EMC8, EMD, EMG1, ENY2, EPB41, EPB41L1, EPB41L2, EPHA2, EPRS1, ERAP1, ERBB2, ERBIN, ERCC2, ERCC3, ERF, ERGIC1, ERGIC2, ERLEC1, ERLIN1, ERLIN2, ESYT1, ESYT2, ETF1, ETFB, EWSR1, EXOC1, EXOC2, EXOC4, EXOC6, EXOSC10, FA2H, FAABTP, FADS1, FADS2, FADS3, FAF2, FAM120A, FAM20B, FAM8A1, FAM91A1, FANCA, FANCD2, FANCG, FANCI, FAR1, FARP1, FARS2, FASN, FASTKD2, FASTKD4, FASTKD5, FAT1, FBL, FBN2, FBXO22, FBXO7, FDPS, FDXR, FECH, FEN1, FERMT1, FERMT2, FGG, FH, FHIP2A, FHL1, FHL2, FHL3, FIP1L1, FKBP11, FKBP8, FKBP9, FLG2, FLII, FLNA, FLNB, FLOT1, FLOT2, FN1, FNDC3B, FOXK1, FOXK2, FOXRED1, FRG1, FTSJ1, FTSJ3, FUBP3, FUS, FXR1, FZD2, G3BP1, G3BP2, G6PD, GABRA5, GABRB3, GALK1, GALNT1, GALNT10, GALNT14, GALNT7, GANAB, GAPDH, GART, GBF1, GBP3, GCDH, GCLM, GCN1, GDI2, GEMIN4, GEMIN5, GET4, GFM2, GFPT1, GFPT2, GGCX, GIGYF2, GJA1, GLG1, GLS, GLT8D1, GLUD1, GMDS, GMPS, GNA11, GNAI1, GNAI2, GNAI3, GNAS, GNB1, GNB4, GNE, GNL2, GNL3, GNL3L, GOPC, GPAA1, GPAT3, GPR108, GPRC5A, GPRIN3, GPX8, GRAMD1A, GRB10, GSDMD, GSK3A, GSPT1, GSTK1, GSTP1, GTF2E2, GTF2H2, GTF2I, GTF3C1, GTF3C3, GTF3C4, GTF3C5, GTPBP1, GTPBP4, GTPBP6, GUF1, GULP1, H1-0, H1-10, H1-3, H1-5, H2AC20, H2BC18, H2BC21, H4C16, HACD3, HACL2, HADHA, HADHB, HARS1, HAUS6, HAX1, HBS1L, HCFC1, HDAC1, HDAC6, HDHD5, HDLBP, HEATR1, HEATR6, HECW1, HELZ2, HERC2, HERC4, HERC5, HERC6, HEXIM1, HJURP, HK1, HKDC1, HLA-A, HLA-B, HLA-C, HLA-E, HLA-F, HLTF, HM13, HNRNPA0, HNRNPA1L2, HNRNPA2B1, HNRNPA3, HNRNPCL1, HNRNPF, HNRNPH1, HNRNPH2, HNRNPH3, HNRNPK, HNRNPL, HNRNPLL, HNRNPM, HNRNPR, HNRNPU, HNRNPUL1, HP1BP3, HPF1, HPRT1, HSD17B10, HSD17B11, HSD17B12, HSD17B4, HSD17B7, HSDL1, HSDL2, HSP90AA1, HSP90AB1, HSP90B1, HSPA1B, HSPA2, HSPA5, HSPA8, HSPA9, HSPB1, HSPD1, HTATSF1, HUWE1, HYOU1, IARS1, IARS2, IBTK, IDH2, IDH3A, IDH3B, IDH3G, IFI16, IFI44, IFI44L, IFI6, IFIH1, IFIT1, IFIT2, IFIT3, IFIT5, IFT172, IGF1R, IGF2BP1, IGF2R, IL1RAP, ILF2, ILF3, IMMT, INF2, INTS1, INTS11, INTS12, INTS2, INTS8, IPO11, IPO4, IPO5, IPO7, IPO8, IPO9, IQGAP1, IRF3, IRF7, IRF9, IRS2, ISCA1, ISG15, ITGA11, ITGA3, ITGAV, ITGB1, ITGB5, ITM2C, ITPR2, ITPR3, ITPRIP, JAG1, JAGN1, JAK1, JOSD1, JUP, KARS1, KDELR2, KDM3B, KDSR, KHDRBS1, KIDINS220, KIF11, KIF14, KIF1C, KIF20A, KIF2A, KIF2C, KIF3A, KIF3B, KIF5B, KIFAP3, KIFC3, KLC1, KNL1, KNTC1, KPNA2, KPNA4, KPNA6, KPNB1, KPRP, KRT1, KRT10, KRT13, KRT14, KRT16, KRT17, KRT18, KRT19, KRT2, KRT4, KRT5, KRT6A, KRT6B, KRT7, KRT78, KRT8, KRT80, KRT81, KRT9, KTN1, KYNU, L2HGDH, LAMA5, LAMB1, LAMP1, LAP3, LARP1, LARS1, LARS2, LASP1, LATS1, LBR, LCLAT1, LDAH, LDHA, LDHB, LEMD3, LENG8, LGALS3BP, LGMN, LGR4, LIG3, LIMS1, LIPA, LMAN1, LMF2, LMNA, LMNB1, LMNB2, LNPEP, LOXL2, LPCAT1, LPCAT3, LPGAT1, LRCH3, LRFN1, LRP1, LRP8, LRPPRC, LRRC40, LRRC59, LSG1, LSM14A, LTA4H, LTN1, LUC7L2, LUZP1, LYN, M6PR, MAD1L1, MAD2L1, MAGED2, MAGT1, MAIP1, MAN1B1, MAP1B, MAP1S, MAP2K2, MAP2K3, MAP3K2, MAP3K21, MAP4, MAP4K3, MAP4K5, MAP7, MAPK1, MAPRE2, MARK2, MARS1, MASTL, MAT2A, MATR3, MBOAT2, MBOAT7, MBTPS1, MCCC1, MCCC2, MCM2, MCM3, MCM3AP, MCM4, MCM5, MCM6, MCM7, MCU, MDN1, MED16, MED23, MELK, MEN1, MEPCE, MET, METTL13, METTL15, METTL16, METTL2B, METTL5, MFAP1, MFGE8, MFN1, MFN2, MGAT1, MGST1, MGST3, MIB2, MICOS13, MID1, MIMS1, MINK1, MISP, MKI67, MLEC, MLF2, MLH1, MLKL, MLST8, MMP15, MMS19, MON2, MORC2, MPG, MRC2, MRPL10, MRPL15, MRPL19, MRPL2, MRPL20, MRPL28, MRPL30, MRPL37, MRPL38, MRPL4, MRPL43, MRPL45, MRPL47, MRPL49, MRPL51, MRPL53, MRPL55, MRPL57, MRPL58, MRPS10, MRPS14, MRPS18B, MRPS2, MRPS26, MRPS27, MRPS28, MRPS30, MRPS35, MRPS5, MRPS9, MSH2, MSH3, MSH6, MSMO1, MSTO1, MT-CO2, MT-CYB, MT-ND2, MT-ND5, MT-ND6, MTA2, MTA3, MTCH1, MTCH2, MTCL1, MTDH, MTFP1, MTHFD1, MTHFD1L, MTHFD2, MTOR, MTPAP, MTUS1, MTX1, MVP, MX1, MYBBP1A, MYD88, MYH9, MYL6, MYL9, MYO15B, MYO19, MYO1B, MYO1C, MYO1E, MYO9B, MYOF, NAA10, NAA15, NAA50, NAE1, NAMPT, NAP1L1, NAP1L4, NAPA, NARS2, NAT10, NAT14, NBAS, NBEAL2, NBN, NCAPD2, NCAPH, NCBP1, NCBP2, NCDN, NCKAP1, NCLN, NCOR2, NCSTN, NDC1, NDRG3, NDUFA10, NDUFA11, NDUFA12, NDUFA13, NDUFA9, NDUFAF1, NDUFAF3, NDUFAF7, NDUFB10, NDUFB11, NDUFB4, NDUFB5, NDUFC2, NDUFS1, NDUFS2, NDUFS4, NDUFS5, NDUFS6, NDUFS7, NDUFV1, NDUFV3, NECAP2, NEDD4L, NEIL3, NEMP1, NFKB2, NFS1, NGLY1, NIPA1, NIPSNAP1, NIPSNAP2, NKRF, NLRP2, NMD3, NME2, NMT1, NNT, NOC2L, NOC4L, NOL10, NOL9, NOLC1, NOM1, NOMO1, NONO, NOP2, NOP56, NOP58, NOP9, NOTCH1, NPEPPS, NPM1, NPTN, NQO1, NR3C1, NRP1, NRP2, NSA2, NSDHL, NSF, NSUN2, NT5E, NUB1, NUBP2, NUCLEOLIN, NUDC, NUDT1, NUFIP2, NUMA1, NUMB, NUP107, NUP133, NUP153, NUP155, NUP160, NUP188, NUP205, NUP210, NUP214, NUP37, NUP62, NUP85, NUP93, NUP98, OAS1, OAS2, OAS3, OASL, OCIAD2, OCRL, ODR4, OGA, OGDH, OGFR, OPA1, ORAI1, ORAI2, OSBPL11, OSBPL8, OSTC, OTUB1, OTUD4, OTUD5, OTUD6B, OTUD7B, OXA1L, P3H2, P3H4, P4HA1, P4HA2, P4HB, PABPC1, PABPC4, PACS1, PAFAH1B3, PAK4, PALS2, PANK4, PAPOLG, PAPPA, PAPSS1, PAPSS2, PARD3, PARP1, PARP10, PARP14, PARP4, PARP9, PARVA, PATL1, PC, PCBP1, PCBP2, PCCA, PCCB, PCID2, PCK2, PCMTD1, PCNA, PCNP, PDCD6IP, PDF, PDHA1, PDHB, PDIA3, PDLIM7, PDXDC1, PDZD11, PELO, PEX1, PEX3, PEX6, PFKL, PFKM, PFKP, PGAM5, PGD, PGM2L1, PHB1, PHB2, PHF6, PHGDH, PHKA1, PHLDA1, PHRF1, PI4KA, PIGK, PIGT, PIGU, PKM, PKN2, PKP3, PLA2G4A, PLAA, PLAUR, PLD3, PLEC, PLEK2, PLK1, PLOD1, PLOD2, PLOD3, PML, PMS1, PMS2, PNKP, PNN, PNPT1, POFUT1, POGLUT2, POLD1, POLD2, POLD3, POLDIP2, POLE, POLG, POLR1E, POLR2A, POLR2B, POLR2C, POLR2H, POLR2J, POLR3A, POMK, POMT2, PON2, PON3, PPAN, PPIA, PPIB, PPIL4, PPME1, PPP1CB, PPP2CB, PPP4R1, PPP6C, PPP6R1, PPT1, PRDX1, PRDX3, PRDX6, PRIM1, PRKAA1, PRKAR2A, PRKCA, PRKCD, PRKCI, PRKCQ, PRKD2, PRKDC, PRMT1, PRMT3, PRPF19, PRPF3, PRPF4, PRPF6, PRPF8, PRPS1, PRPS2, PRPSAP1, PRRC2A, PRRC2C, PRSS1, PSEN1, PSMA6, PSMA8, PSMB5, PSMB6, PSMC1, PSMC2, PSMC3, PSMC4, PSMC5, PSMC6, PSMD1, PSMD10, PSMD11, PSMD12, PSMD14, PSMD2, PSMD3, PSMD4, PSMD5, PSMD6, PSMD8, PSPC1, PTBP1, PTBP3, PTCD2, PTCD3, PTDSS1, PTDSS2, PTGES, PTGR1, PTGR3, PTK2, PTK2B, PTPN14, PTPN2, PTPN23, PTPN9, PTPRF, PTRH2, PUF60, PUM1, PUS1, PYCR1, PYCR2, PYCR3, PYGB, QARS1, QKI, QNG1, QSOX2, QTRT2, RAB10, RAB11A, RAB11FIP5, RAB13, RAB18, RAB1A, RAB21, RAB2A, RAB2B, RAB32, RAB33B, RAB34, RAB35, RAB3D, RAB3GAP1, RAB5B, RAB6A, RAB7A, RAB8A, RAB8B, RAB9A, RABGAP1, RABL3, RAC3, RACK1, RAD50, RAE1, RAF1, RAN, RANBP2, RANBP6, RAP2B, RAPGEF6, RARS1, RASA2, RB1, RB1CC1, RBBP6, RBBP7, RBFOX2, RBM12, RBM14, RBM15, RBM25, RBM26, RBM27, RBM34, RBM39, RBM47, RBMX, RCC1, RCC1L, RCN1, RCN2, RDH10, RDH11, RDH14, RETSAT, REV1, RFC2, RFC3, RFC5, RFK, RFT1, RGPD6, RHEB, RHOC, RHOF, RHOG, RHPN2, RIC1, RICTOR, RIF1, RIGI, RIPK1, RMDN3, RNASEL, RNF17, RNF175, RNF2, RNF213, RNGTT, RNPEP, ROCK1, ROCK2, ROR1, RPA1, RPL10, RPL10A, RPL11, RPL12, RPL13, RPL13A, RPL14, RPL15, RPL17, RPL18, RPL18A, RPL19, RPL21, RPL22, RPL22L1, RPL23, RPL23A, RPL24, RPL26, RPL27, RPL27A, RPL28, RPL3, RPL30, RPL31, RPL32, RPL34, RPL35, RPL35A, RPL36, RPL36A, RPL36AL, RPL37, RPL37A, RPL38, RPL4, RPL5, RPL6, RPL7, RPL7A, RPL8, RPLP0, RPLP1, RPLP2, RPN1, RPN2, RPS10, RPS11, RPS12, RPS13, RPS14, RPS15, RPS15A, RPS16, RPS17, RPS18, RPS19, RPS2, RPS20, RPS23, RPS24, RPS25, RPS26, RPS27, RPS27A, RPS27L, RPS28, RPS3, RPS3A, RPS4X, RPS4Y1, RPS5, RPS6, RPS6KA1, RPS6KA3, RPS6KA4, RPS7, RPS8, RPS9, RPTOR, RPUSD3, RRAS, RRAS2, RRBP1, RRM2B, RRP12, RRP7A, RSL1D1, RTCA, RTCB, RUFY1, RUSF1, RUVBL1, RUVBL2, S100A16, S100A6, SACK1D, SAFB, SAMD9, SAMHD1, SAMM50, SAR1A, SARS1, SARS2, SART1, SBDS, SBNO2, SCAMP3, SCAMP4, SCCPDH, SCD5, SCO1, SCO2, SCPEP1, SDF4, SDHC, SEC11A, SEC13, SEC16A, SEC23A, SEC23IP, SEC24B, SEC24C, SEC61A1, SEC63, SEH1L, SEPTIN2, SEPTIN7, SEPTIN9, SERINC1, SERPINH1, SET, SF3A1, SF3A3, SF3B2, SF3B3, SFN, SFPQ, SFXN1, SFXN3, SFXN4, SFXN5, SGPL1, SH3PXD2B, SHKBP1, SHMT2, SIN3A, SKIC2, SLC12A2, SLC12A6, SLC12A7, SLC16A1, SLC16A3, SLC16A4, SLC1A4, SLC1A5, SLC22A3, SLC25A1, SLC25A10, SLC25A11, SLC25A12, SLC25A13, SLC25A22, SLC25A24, SLC25A3, SLC25A32, SLC25A4, SLC25A5, SLC25A6, SLC26A2, SLC27A1, SLC27A2, SLC27A4, SLC29A1, SLC2A1, SLC2A3, SLC30A1, SLC30A6, SLC31A1, SLC35B1, SLC35B2, SLC35C1, SLC35F6, SLC37A4, SLC38A1, SLC38A10, SLC39A10, SLC39A11, SLC39A14, SLC39A6, SLC3A2, SLC67A1, SLC6A6, SLC75A1, SLC7A1, SLC7A11, SLC7A5, SLFN11, SLIRP, SLK, SLTM, SMAD5, SMARCA5, SMARCAL1, SMARCC2, SMC1A, SMC2, SMC3, SMC4, SMC5, SMC6, SMCHD1, SMG8, SMG9, SMIM26, SMOC1, SMPD4, SND1, SNRNP200, SNRNP70, SNRPD3, SNTB2, SNX17, SNX4, SNX6, SOAT1, SOCS6, SPART, SPATA2, SPCS2, SPCS3, SPEN, SPINT2, SPTAN1, SPTLC1, SPTLC2, SQOR, SQSTM1, SRFBP1, SRM, SRP14, SRP68, SRP72, SRPRB, SRRM2, SRSF1, SRSF10, SRSF3, SRSF6, SRSF7, SRSF8, SRSF9, SSBP1, SSR1, SSR3, SSR4, STARD3NL, STAT1, STAT2, STBD1, STEAP3, STIM1, STK38, STRA6, STT3A, STT3B, STX17, STXBP1, STXBP3, SUCLA2, SUCLG1, SUGT1, SUN2, SUPT5H, SUPV3L1, SURF4, SURF6, SYMPK, SYNCRIP, SYNJ2, SYPL1, TACO1, TAMM41, TANC2, TANGO6, TAOK2, TAOK3, TAP1, TAP2, TAPBP, TARDBP, TARS2, TBC1D15, TBC1D5, TBC1D8, TBC1D9B, TBCD, TBK1, TBL2, TBL3, TCAF1, TCP1, TDRD7, TDRP, TECR, TEX30, TFIP11, TFRC, TGFB1I1, TGFBI, TGFBR1, TGM2, TGM3, THADA, THBD, THEM6, THEMIS2, THOC2, THRAP3, THSD7A, TIMELESS, TIMM17A, TIMM17B, TIMM21, TIMM23, TIMM29, TIMM44, TIMM50, TIMMDC1, TIMP1, TIPRL, TJP1, TK1, TKT, TLCD1, TLCD4, TLN1, TM9SF1, TM9SF2, TM9SF3, TM9SF4, TMCO1, TMED1, TMED10, TMED2, TMED3, TMED4, TMED5, TMED7, TMED9, TMEM106B, TMEM11, TMEM115, TMEM120A, TMEM126A, TMEM161A, TMEM161B, TMEM164, TMEM165, TMEM209, TMEM223, TMEM263, TMEM33, TMEM43, TMEM63B, TMEM70, TMEM87A, TMEM97, TMEM9B, TMPO, TMT1B, TMTC3, TMX1, TNFAIP2, TNPO1, TNPO3, TNS1, TNS3, TNS4, TOE1, TOMM22, TOMM40, TOR1A, TOR1AIP2, TOR1B, TOR3A, TOR4A, TP53I11, TPT1, TRA2B, TRAM1, TRANK1, TRAP1, TRIM14, TRIM22, TRIM25, TRIM28, TRIM47, TRIP12, TRIP13, TRIP6, TRMT10C, TRMT5, TRNT1, TRUB2, TSC2, TSEN34, TSFM, TSPAN14, TTC27, TTI1, TTLL12, TUBA1C, TUBA4A, TUBB, TUBB2A, TUBB3, TUBB4B, TUBB6, TUBG1, TUBGCP2, TUBGCP3, TUBGCP5, TUFM, TWF1, TWF2, TXN, TXNDC5, TXNDC9, TYMS, U2AF1, U2AF2, U2SURP, UBAC2, UBAP2L, UBASH3B, UBE2D1, UBE2D2, UBE2E1, UBE2E2, UBE2E3, UBE2L6, UBE2O, UBE3A, UBE3C, UBLCP1, UBR1, UBR4, UBR5, UCHL1, UCHL3, UCHL5, UCK2, UCKL1, UFL1, UGDH, UNC93B1, UPF1, UQCC4, UQCR10, UQCRC1, UQCRC2, UQCRFS1, USP10, USP11, USP14, USP15, USP16, USP18, USP19, USP20, USP22, USP24, USP25, USP28, USP3, USP30, USP31, USP32, USP33, USP34, USP35, USP36, USP37, USP38, USP39, USP4, USP40, USP42, USP45, USP47, USP48, USP5, USP7, USP8, USP9X, UTP20, UTP6, VAC14, VAPA, VARS1, VAT1, VCPIP1, VDAC1, VDAC2, VDAC3, VIM, VKORC1, VLDLR, VMP1, VPS13A, VPS13C, VPS16, VPS26A, VPS26B, VPS26C, VPS33B, VPS35L, VTA1, VWA8, WDR11, WDR59, WDR62, WDR7, WDR75, WDR81, WFS1, WRNIP1, XPO1, XPO4, XPO6, XPO7, XPOT, XPR1, XRCC5, XRCC6, YARS1, YBX1, YBX3, YES1, YIF1B, YIPF5, YLPM1, YME1L1, YOD1, YTHDC2, YTHDF1, YWHAB, YWHAG, YWHAQ, YWHAZ, YY1, ZC3H18, ZC3HAV1, ZC3HAV1L, ZC3HC1, ZDHHC17, ZDHHC5, ZNF207, ZNF281, ZNF326, ZNF638, ZNFX1, ZWILCH, ZYX, ZZEF1

Column: 41467_2025_56336_MOESM9_ESM.xlsx-Fig_5C-Unnamed_2
Genes (7): CYLD, USP14, USP16, USP18, USP30, USP35, USP5

Column: 41467_2025_56336_MOESM9_ESM.xlsx-Fig_5D-Unnamed_2
Genes (12): USP10, USP18, USP20, USP24, USP3, USP32, USP33, USP34, USP37, USP48, USP9X, VCPIP1

Column: 41467_2025_56336_MOESM9_ESM.xlsx-Supplementary_Fig_10B-Unnamed_2
Genes (6): USP18, USP22, USP27X, USP3, USP33, USP42
